Gene lists read by software from the paper's tables and supplementary files (Rummagene). Names were converted to human gene symbols, whatever the organism studied; row order is not kept.

Genes (7): ITGB3 ITGB5 ITGA4 ITGB6 ITGA5 ITGA6 ITGA3
Column: v1.xml-Table_2-Unnamed_1

Paper: PMC7508807
